Paper: PMC9359873
Gene lists read by software from the paper's tables and supplementary files (Rummagene). Names were converted to human gene symbols, whatever the organism studied; row order is not kept.

Column: CAM4-11-3023-s004.docx-0-Gene_name
Caption: Tregs, and Th cells, respectively, in AML as compared to control (Figure 2B; Tables S2‐**S4**)  TableS 4  Click here for additional data file
Genes (84): ADRA2B, ANG, AP1S2, APOF, ARL17B, ARV1, B3GNT3, BET1, BMPER, C14orf119, CALHM2, CBX4, CCDC13, CD19, CDK2AP2, CEBPE, CETN3, CIDEC, CLIC4, CLNS1A, COXFA4L3, CRABP2, DMAC2L, DUSP19, ECHDC2, ELF2, FANCF, FBXO33, FOXN3, GRPR, H4C2, HEATR4, HEMGN, HLA-DQB1, HMGB1, HMGCL, HMOX1, ICAM2, ICMT, INSIG1, JMY, KIF15, LILRB1, LPAR6, MAP9, MRPL12, NACA, NECAP1, NEK4, NENF, NFIC, OTUD1, PABPC1, PARP1, PIP5K1B, PITPNC1, PLEKHA1, POLR3E, QRICH1, RAB10, RAD51AP1, RARB, RBBP6, RLIM, RRAGA, RSL1D1, SACK1D, SAXO5, SDF2, SEMA3G, SLC16A4, SLCO4C1, SMCR8, SMN1, TCEAL9, THAP2, TMEM44, TOMM20, TPST2, UGT8, VAMP2, WNT2B, ZNF136, ZNF326

Column: CAM4-11-3023-s001.docx-0-Gene_name
Caption: TableS 3  Click here for additional data file
Genes (200): ABI3BP, ACAD9, AFF4, AHSA1, AIMP1, ALG13, ANXA4, ANXA6, APEH, APOBEC3F, ARAP1, ARFRP1, ARID2, ARL8B, ASH2L, ATP6V0E1, ATP6V1G1, B3GNT7, BCL10, BCL2L11, BCLAF1, BIN2, BNIP2, C14orf119, C5AR2, C9orf78, CABP4, CALHM2, CCNI, CCNK, CCR5, CCT5, CD101, CEP19, CETN3, CHORDC1, CISH, CLDN1, CLDND2, CLP1, CMPK1, COPB2, CPSF3, CSDE1, CTR9, DAPP1, DCLRE1A, DCPH1, DCT, DDA1, DOLPP1, DPY30, DUSP18, EBF4, EIF1B, EIF2B2, ELF1, ERGIC2, ETV4, EXOSC2, FBXO33, FEM1B, FNTA, FOXJ3, FSD1L, FUT7, G3BP2, GALNT9, GAS2, GEMIN7, GLB1, GNG3, GRPEL1, H3-5, HADHB, HDAC8, HECTD3, HNRNPF, HSF2, HSPA13, HSPA8, IL24, ITM2B, KBTBD8, KCTD15, KEL, KLHDC2, KRT10, LEO1, LIN7A, LPAR5, LRRC69, LSM14A, MATN1, MBIP, MCAT, MCPH1, MECOM, MECP2, MED10, MED18, METTL13, MGAT1, MMD, MOB3A, MPLKIP, MRPS30, MTIF3, MTUS2, NIBAN2, NIPSNAP3B, NMT1, NPRL2, OSER1, PAIP2, PAN3, PAQR8, PCNP, PELI1, PIGA, PIM1, PITHD1, PLEKHO2, PLSCR1, PNO1, PODNL1, PPIAL4F, PRKAG1, PRKAR1A, PYCR2, QNG1, RAB10, RBBP6, RBM38, RBM7, RBMX, RGP1, RIMBP3, RPLP2, RPP25L, RPS25, RPS6KA1, RSL24D1, RUFY1, SCIN, SDF2, SEC23IP, SF1, SH2D3C, SIAH2, SIT1, SLC25A36, SLC2A14, SLC71A1, SMARCD2, SNAPIN, SNIP1, SNRNP40, SNX1, SPCS2, SVIP, SYT4, TASL, TENM1, THOC3, TIPE2, TM9SF1, TMCO1, TMEM102, TMEM140, TMEM165, TMEM223, TNNC2, TOMM7, TP53RK, TPD52L1, TPRA1, TPTE2, TRAM1, TRAPPC13, TREML2, TRIM25, TRIM47, TRMT10C, TRUB2, TWF1, TXNDC15, UBE2NL, UMPS, UNC93B1, UPK3A, URI1, VAPA, VTA1, YIPF3, ZBED11, ZBTB21, ZC3H7A, ZNF331, ZNF613

Column: CAM4-11-3023-s003.docx-0-Gene_name
Caption: Tregs, and Th cells, respectively, in AML as compared to control (Figure 2B; Tables **S2**)  TableS 2  Click here for additional data file
Genes (452): AARS1, AASDHPPT, ABHD3, ACHE, ACKR3, ACTR1A, ACTR3, ADNP2, ADRA2B, AHCYL1, AHSA1, ALAS1, ALDH1B1, ALG10, ALG13, ANAPC2, ANKRD37, AP3M1, APOL1, ARGLU1, ARID5A, ARMC7, ARPC5, ARV1, ASH2L, ATG4C, ATP6V1G1, BCAS2, BCLAF1, BET1, BFAR, BNIP1, BRD8, BTG3, C14orf119, C1GALT1C1, C5orf22, C5orf24, C9orf78, CASP4, CBX4, CCDC117, CCDC47, CCDC59, CCND2, CCNI, CCNL1, CCT5, CD300LB, CDC42EP3, CDK2AP2, CDKN1B, CEBPZ, CEMIP2, CENPK, CEP72, CEPT1, CETN3, CFAP298, CGRRF1, CHD1, CHD2, CIRBP, CIRSR, CISH, CLCN3, CLP1, CMPK1, CMTM2, CNIH2, CNOT6L, CNPY4, COA3, COPB2, COPS2, COQ10B, CPSF2, CREBRF, CREM, CRIPT, CTRL, CYTIP, DAZAP2, DBF4, DCAF12, DCAF7, DCLRE1A, DCPH1, DCTN6, DCUN1D1, DDHD2, DDIT3, DDX23, DDX47, DDX6, DIS3, DNAJB9, DNAJC5, DNALI1, DNASE1L2, DPAGT1, DUS3L, DUSP18, DUSP2, DYNLL1, DYNLT1, EAPP, ECI2, EIF1, EIF1B, EIF2B2, EIF2S1, EIF5, ELF2, EPC1, EPDR1, ERI1, ERLIN1, ESM1, ESRRA, ETF1, EXOSC6, FAM76B, FANCG, FASTKD5, FBXO32, FBXO33, FERRY3, FGFR1OP2, FNTA, FOXN3, FXR2, FZD2, G3BP1, G3BP2, GALNT9, GART, GATD3, GEMIN5, GIMAP4, GIMAP7, GIMAP8, GLT8D1, GON7, GOSR2, GOT2, GPATCH11, GPKOW, GRPEL1, GTF2B, GTF2H1, H1-4, H3-3B, HAUS3, HAVCR2, HCRT, HECA, HERC4, HINFP, HIRIP3, HNRNPA0, HNRNPDL, HNRNPF, HNRNPH1, HNRNPL, HOMER3, HSCB, HSPA8, HYAL4, ICMT, IKZF5, IL27RA, IL5RA, ILK, ING4, IRF2BP2, ISCA1, ITGAE, ITM2B, JMJD6, JMY, JOSD1, KANSL2, KBTBD2, KIAA0040, KIAA0930, KLHDC2, KLHL15, KLHL24, KRT10, KTI12, KTN1, L1TD1, LARGE1, LASP1, LEO1, LLPH, LMAN2L, LPAR6, LRP3, LSM14A, LZTS1, M6PR, MAFF, MAGED1, MAP4K3, MAP4K5, MAPK14, MAPK1IP1L, MATR3, MBOAT4, MCFD2, MCM3, MED10, MED11, MED21, MESD, METTL13, MGAT1, MID1IP1, MINPP1, MKKS, MLEC, MOAP1, MOB3A, MOCS2, MRM3, MRPL44, MRPS30, MRS2, MSL2, MTERF3, MTFP1, MYLIP, MYOT, NAT10, NBR1, NCAPD3, NCOA4, NDUFAF1, NECAP1, NGDN, NOC3L, NPHS1, NPLOC4, NSMCE3, NSUN2, NUFIP2, NUP42, NVL, OAS1, OSCAR, OSER1, OTUD1, OVOL1, PAIP1, PARP1, PARP6, PCGF6, PCNP, PDCL3, PDE4D, PDHA1, PDHB, PEF1, PER1, PET117, PEX39, PFKFB3, PGBD2, PGRMC2, PHF12, PIGV, PIM1, PITPNC1, PLEKHF2, PLPBP, PLSCR1, PNRC1, POGLUT3, POLE3, POLR2D, PPIG, PPIL1, PPIL4, PRDX3, PRH2, PRIMPOL, PRKAR1A, PSEN1, PSMA5, PSMD7, PTMA, PTP4A1, PTPMT1, PTPN6, PUS3, QNG1, QRICH1, RAB10, RAB39B, RAC2, RASGRP4, RB1CC1, RBBP6, RBM24, RBM3, RBM38, RBM7, RCL1, RDH11, RHBDD2, RIOK1, RIOK2, RIOK3, RIPK4, RLF, RMND5A, RNF126, RNF138, RNF139, RNF20, RNF34, RNMT, RPA2, RPE, RPF1, RPP25L, RSL24D1, RSPRY1, S100A11, SAC3D1, SAMD8, SBDS, SC5D, SDE2, SELENOK, SELPLG, SETD1B, SF1, SF3B1, SFPQ, SH2D3C, SIAH2, SIRAL1, SLC22A16, SLC25A36, SLC25A44, SLC2A3, SLC35A5, SLC36A1, SLC39A1, SLC45A1, SMARCAL1, SMCHD1, SMIM14, SNAPIN, SNRPB2, SNX1, SOCS2, SPDL1, SPTY2D1, SRP14, SRSF11, SRSF2, STBD1, STIM2, STIP1, STT3A, STX3, STX6, STYK1, SUMO3, SUPT20H, TBC1D15, TCEAL8, TCHP, TERF2IP, TFAM, THAP8, THUMPD1, TIPARP, TMBIM4, TMEM14A, TMEM165, TMEM259, TMEM35B, TMEM60, TMEM79, TMX2, TNFRSF1A, TNFSF10, TNKS2, TOE1, TOLLIP, TOMM20, TOPORS, TREML2, TRIAP1, TRIB3, TRIM46, TRMT1L, TRNT1, TTC9C, TXNDC9, UBE2G2, UBFD1, UBXN2B, UEVLD, UMPS, UNC45A, UNK, UPK3B, USO1, USP30, UTP11, UTP6, VAPA, VCPKMT, VPS26C, VPS35, VPS37B, VTA1, WBP11, WDR11, WDR26, WDR3, WTAP, XRCC5, ZBTB21, ZBTB25, ZC3H12A, ZC3H7A, ZC3HAV1, ZFP36L2, ZNF136, ZNF175, ZNF207, ZNF232, ZNF273, ZNF28, ZNF331, ZNF394, ZNF44, ZNF568, ZNF613, ZNF616, ZNF622, ZNF639, ZNF641, ZNF691, ZNF696
